Paper: PMC8655987
Gene lists read by software from the paper's tables and supplementary files (Rummagene). Names were converted to human gene symbols, whatever the organism studied; row order is not kept.

Column: Table4.DOCX-0-id
Caption: Click here for additional data file
Genes (7): FOXP3, ATP5F1E, ATP5IF1, NDUFA13, NDUFB11, MRPL12, COX6B1

Column: Table3.DOCX-0-gene
Caption: Click here for additional data file
Genes (66): YAP1, NDUFS6, LDHA, PKM, UCP2, UQCR10, NEU1, FOXP3, ATP5F1E, ATP5MJ, PGK1, MRPS34, NDUFA3, SHMT2, ATP5MF, UQCRC1, ATP5MK, MRPL12, UQCC2, SREBF1, SLC2A4, ATP5IF1, NDUFA11, PDK1, NDUFS8, NDUFS5, SLC2A1, COX6A1, PDK4, COX6B2, NDUFA2, COX5A, GAPDH, TXNIP, PM20D1, UQCRH, COX6B1, UQCRQ, PRKN, LONP1, NDUFB11, COX7A2, COX5B, SHH, PPARGC1B, BNIP3, NIPSNAP1, IFNG, CHCHD10, COX7A1, EPAS1, VDR, ESRRA, NDUFA13, GOT1, AIFM1, SLC25A33, GPX4, BCL2, CHCHD1, WWTR1, ATP5F1D, ATP5MC1, MYC, TARS2, PPIF

Column: Table2.DOCX-0-Gene
Caption: Click here for additional data file
Genes (5): GAPDH, NDUFB11, ATP5IF1, FOXP3, COX6B1
